Paper: PMC5454368
Source: Rummagene, which extracts columns of genes from supplementary tables. Genes are given as human symbols even where the study used another organism, and not in the table's order.

Column: ncomms15429-s3.xlsx-Supplementary_Data_File_2-Unnamed_10
Caption: Supplementary Data 2Anti-ASXL2 ChIP-seq targets in SKNO-1 cells
Genes (342): ABCA13, ACSBG2, ACSL3, ACTN2, ACTR3B, ACYP2, ADAM18, ADAMTS16, ADAMTSL1, ADAP1, ADARB2, ADGB, ADGRA1, ADGRB3, AEBP2, AFAP1, AFF2, AICDA, AJAP1, AK3, AKAP13, ANK3, ANKRD13B, ANKRD28, ANO2, ANO5, AP2A2, ARHGAP11A, ARHGAP11B, ARHGEF18, ART1, ASH1L, ATP2B2, ATP8A2, ATP9B, BAHCC1, BARHL1, BBX, BCAN, BDH1, BLTP1, BNIP2, BPNT2, BRMS1L, BTRC, C1orf159, C1orf198, C1orf94, CA8, CABYR, CACNA1A, CACNA1C, CACNA2D2, CADM3, CCDC200, CD34, CDC27, CDCA4, CDH15, CDHR2, CDKN2D, CELF4, CEP72, CEP89, CFAP61, CHID1, CHRNB2, CLPTM1L, CLTCL1, CLVS1, CNNM4, COL19A1, COL23A1, COL24A1, COLQ, COPS4, CPLX2, CPNE7, CRH, CRHR2, CSMD1, CTSS, CXXC4, CYB5R4, DCC, DCLK1, DIP2C, DLEC1, DLG2, DLGAP1, DLGAP2, DLGAP4, DOCK1, DPYSL4, DTX4, DUT, DYNC1LI2, DYNC2I1, E2F3, EHMT1, EML1, EPB41L5, EPHA10, EPHB1, EPHB3, ETNK1, EXD3, EXOC2, EXT2, FAM186B, FAM227A, FAM24A, FAM90A7, FAT1, FMN2, FOCAD, FOXD4L5, FOXK2, FOXP2, FRG1, FRG2B, FTL, GALNT9, GALR1, GLRA1, GMDS, GOSR1, GPC5, GPI, GRM8, GTPBP10, HCN3, HDGFL2, HERC2, HFM1, HHAT, HMGB2, HMGN2, HTR4, IFIT3, IGF2R, IGSF9B, IKZF1, IMPG2, INSM2, IQSEC3, IRAK1BP1, IRX1, ITSN1, KATNAL2, KCNG1, KCNH7, KCNIP4, KIAA0825, KIF5C, KMT2A, KMT2C, KREMEN1, L1CAM, LGALSL, LGR6, LGSN, LHFPL3, LHX2, LIN28A, LMOD1, LRRC27, LYPD6, MAGI1, MAN2B2, MAP3K1, MAPK8IP1, MAPK8IP2, MBOAT2, MCUB, MEGF6, MEIS2, MGA, MICAL3, MROH5, MSN, MUC2, MUC3A, MUC4, MXD3, MYCBP2, MYRIP, MYT1L, MZT1, NBPF10, NCOR2, NEUROD1, NEUROD4, NFASC, NGB, NKD2, NPAS4, NPEPPS, NPHS1, NPTX2, NR3C1, NRXN3, NTM, NUCKS1, OPRL1, OSGIN1, PALS1, PARN, PARP11, PAX5, PBX3, PCBD2, PCBP3, PCNT, PCSK5, PDE3A, PDE4C, PDE4D, PDZRN4, PHACTR3, PHC3, PHF21B, PLCE1, PLEKHG4B, PPFIA1, PPIL3, PPIL6, PPP1R14C, PPP2R2C, PRIM2, PRKAR1B, PRKCA, PTPN13, PTPRN2, RAB37, RAB3GAP1, RAB40B, RABGEF1, RAMP3, RAP1GAP, RBM20, RFX3, RGPD2, RGS6, RIMBP3, RNF144A, RPH3AL, RPTOR, RSPO1, RTBDN, RTTN, RYR2, RYR3, SAE1, SAMHD1, SCRT1, SDK1, SERINC2, SERPINA5, SETD3, SFMBT1, SFSWAP, SGSM1, SHANK2, SHISA7, SIN3B, SIPA1L1, SLC10A7, SLC26A3, SLC28A3, SLC38A10, SLC38A6, SLC6A3, SLC7A14, SLCO5A1, SLIT1, SMYD3, SNTG2, SNX16, SORBS2, SORCS3, SPICE1, SPTB, SRGAP3, SRRM4, SST, SUPT20H, SUPT3H, SUSD3, SUZ12, SYPL1, SYT2, SYT7, SZRD1, TAFA2, TBC1D16, TBC1D22A, TBC1D4, TBCD, TBL1X, TCERG1, TCERG1L, TCF4, TECTA, TGFBR3, THSD7A, TMCO1, TMEM128, TMEM232, TMEM242, TMEM47, TNKS, TRIO, TRUB1, TSNAXIP1, TTC34, TTLL10, TULP3, U2AF2, UBE2Q1, UBE3A, UGT2B4, UNC45B, UNC5A, USP17L10, USP17L27, VGF, VPS13B, VRK3, WDR25, WDR74, XKR6, XKR7, XPR1, ZBTB40, ZCWPW2, ZDHHC15, ZDHHC22, ZNF124, ZNF385D, ZNF423, ZNF717
